Paper: PMC11883970
Source: Rummagene, which extracts columns of genes from supplementary tables. Genes are given as human symbols even where the study used another organism, and not in the table's order.

Column: 40478_2025_1973_MOESM1_ESM.docx-0-Genes_included_in_CORE_targeted_sequencing_assay_and_types_of_alterations_reported
Genes (18): APLNR AXL AURKA AR AKT2 ARAF ATM AKT1 APC ARID2 ALK ATR ARID1B AMER1 AKT3 ATRX ASXL1 ARID1A

Column: 40478_2025_1973_MOESM1_ESM.docx-0-Genes_included_in_CORE_targeted_sequencing_assay_and_types_of_alterations_reported_1
Genes (18): CD274 CDK2 BRCA1 BLM CDK12 CCND3 BRCA2 CBL BAP1 BRAF CCND2 CDK6 CCND1 BCL2 CD58 CDK4 B2M CCNE1

Column: 40478_2025_1973_MOESM1_ESM.docx-0-Genes_included_in_CORE_targeted_sequencing_assay_and_types_of_alterations_reported_2
Genes (18): CIITA EP300 DICER1 CTNNB1 CDKN1B CDKN1A CHEK2 EPHA3 DNMT3A CREBBP ERBB2 CTCF CDKN2A ERBB4 EGFR CDKN2B ERBB3 DAXX

Column: 40478_2025_1973_MOESM1_ESM.docx-0-Genes_included_in_CORE_targeted_sequencing_assay_and_types_of_alterations_reported_3
Genes (17): FAS GNAQ FGFR2 GNA11 FBXW7 FGFR1 H3-3B EZH2 FGFR3 H3-3A ERG GNAS FGF19 ESR1 FGFR4 GATA3 HGF

Column: 40478_2025_1973_MOESM1_ESM.docx-0-Genes_included_in_CORE_targeted_sequencing_assay_and_types_of_alterations_reported_4
Genes (18): H3C3 IDH2 KIT HLA-B IDH1 H3C14 HNF1A JAK1 IGF1R JAK3 KLF4 KDR JAK2 JUN HRAS H3C2 HLA-A HLA-C

Column: 40478_2025_1973_MOESM1_ESM.docx-0-Genes_included_in_CORE_targeted_sequencing_assay_and_types_of_alterations_reported_5
Genes (18): MSH2 MSH6 MAX MUTYH KMT2A MED12 KRAS MAPK1 MET MCL1 MAP2K1 MDM2 MAP2K4 MTOR MAP3K1 MLH1 MEN1 MAP2K2

Column: 40478_2025_1973_MOESM1_ESM.docx-0-Genes_included_in_CORE_targeted_sequencing_assay_and_types_of_alterations_reported_6
Genes (18): NFE2L2 NPM1 PDGFRA PDCD1LG2 PALB2 NBN NF1 NOTCH4 PBRM1 NF2 NTRK1 MYCN MYB NOTCH3 NRAS NOTCH1 NOTCH2 MYC

Column: 40478_2025_1973_MOESM1_ESM.docx-0-Genes_included_in_CORE_targeted_sequencing_assay_and_types_of_alterations_reported_7
Genes (18): PIK3CB PTPN11 PHF6 PPP2R1A PDGFRB PTCH1 RB1 PIK3R1 RAC1 RAF1 POLQ RAD21 PTEN RAD50 RET PIK3CA PMS2 POLE

Column: 40478_2025_1973_MOESM1_ESM.docx-0-Genes_included_in_CORE_targeted_sequencing_assay_and_types_of_alterations_reported_8
Genes (18): STAG2 SMARCB1 STAG1 RNF43 SETBP1 RPL5 SPOP SMARCA4 STAT3 RHOA SRC SOCS1 SMAD4 SMO RUNX1 SETD2 SF3B1 ROS1

Column: 40478_2025_1973_MOESM1_ESM.docx-0-1
Genes (12): U2AF1 TSC1 TGFBR2 TERT TP53 TSC2 YAP1 STK11 VHL SYK STAT5B WT1

Column: 40478_2025_1973_MOESM2_ESM.xlsx-Table_S1-Unnamed_1
Genes (57): DICER1 KLF4 PTCH1 NOTCH4 JAK2 EPHA3 AKT1 BLM MYCN SETBP1 POLE CBL MYB GNAS ATM HNF1A RPL5 CTCF EZH2 NOTCH2 APC CTNNB1 SYK WT1 PTEN CREBBP BRAF ATRX TERT AURKA MAP3K1 CCNE1 EGFR APLNR TSC2 PIK3R1 ETV6 KDR ALK ERBB4 NOTCH3 BRCA1 PIK3CB PIK3CA SETD2 JAK3 BRCA2 CDK12 PBRM1 ATR STK11 POLQ MUTYH RET ROS1 KMT2A NF2

Column: 40478_2025_1973_MOESM2_ESM.xlsx-Table_S2-Unnamed_1
Genes (15): CDKN1A AKT1 MDM2 BRCA1 STK11 TERT CDKN2A ATR BRAF NTRK1 MCL1 SMO PPP2R1A EZH2 CDKN2B
